Gene lists read by software from the paper's tables and supplementary files (Rummagene). Names were converted to human gene symbols, whatever the organism studied; row order is not kept.

Genes (272): POLE, SLIT3, CPB1, ATP5F1B, MYPN, LILRB1, LRIG1, CHRND, GSTM2, TMPPE, ZNF485, PGK1, CUX2, MYRFL, OGFOD2, COMMD9, APC, PON2, PCDHB6, PCDHGC3, MSL2, RABGAP1L, TNRC6A, NSMCE3, DRD5, ALPK3, CCDC74B, MAP3K9, TMEM74B, MBTPS2, DYNLRB2, OR10S1, LEMD3, GCH1, FSIP2, OR52A5, TBL1X, PNMA8A, DOCK4, TMEM79, SLCO1C1, MKNK1, ADGRB3, KIAA0319L, MECP2, AFF3, CD5L, IL1R2, FGR, MAGED1, DUSP16, TMEM116, ERBB4, CHAT, CRTC3, OSBPL7, C18orf63, CLCN4, MYO1C, MIGA1, HAUS2, CASQ2, NPAS3, SEPHS1, SAFB, PPP2R5B, AQP12A, RPS15, IL4I1, CCDC47, NYAP2, ZNF814, PLIN4, ZNF385D, OR4C15, NWD2, GDPD2, NAA11, PGPEP1L, PARP4, IFT140, TICAM2, ATG2B, CRB2, F5, CCN5, PI15, SCN3A, FBXO47, TNK2, DDX20, GPRASP3, PHKG1, CHD5, CCL20, ABTB1, CMTM7, MRPS27, EPOR, RAD51C, CYBA, ALG10, TMPRSS11F, EOMES, ZNF479, CCND2, PLXNA4, FAM151B, CFAP54, PLB1, TNFRSF10C, COL18A1, NLRP12, SRM, CD300LG, IMPG2, RABEPK, TACC2, PCDHGA11, NOX5, KNG1, THOC5, SNX2, CSGALNACT2, DSC1, MYADM, KIF23, SSBP4, FAT1, PCDHB5, ZNF726, CTRC, SMG8, TMPRSS11D, MYO9A, ARHGEF9, COX5A, SHANK3, TRRAP, GPR155, SIPA1L3, AGXT, SLC5A6, SSH3, KMT2B, SZRD1, CLCN1, OR8B12, TOM1L2, AFF1, NF2, PCDHGB2, XPO6, TNRC18, EXPH5, SNX17, EPS8, NALF2, DPH2, PIAS4, RSPH10B2, PLEKHA5, TRDN, FLT1, AMER3, GARRE1, ZNF516, TCTN2, STOML3, ZNF454, BAZ1B, IDO2, LSG1, ISOC1, BAG6, WDFY4, HERC1, PMS1, SMCHD1, DDX50, NDST4, PLCD1, IGFBP2, WWOX, GPR78, COL27A1, JAKMIP1, SH3PXD2B, PXDN, PDZRN4, FHAD1, RGPD3, FMN2, ARHGAP29, LENG8, SBF2, MICAL2, DISC1, LUC7L3, PRKCQ, SLIT2, SOX6, FEZF1, MGA, TRMT61A, ST8SIA5, ZSWIM4, UNC5C, AHR, LAMB4, PTPN3, BMP2K, PDGFC, GNB2, ZNF141, DDX46, ABHD12, HEXD, IKZF3, CLEC6A, FBXO10, ADAMTS15, CYP4A11, VWA3A, CFAP96, SPAG16, NDRG4, NUCB2, PRKAR1B, SEMA6A, LAMTOR3, SERPINB10, LAMA1, KATNIP, TRIM77, MAPK3, ADGRE2, POMT1, PACSIN2, CADM2, PWWP3B, ZNF727, DMKN, MAPK4, DLGAP1, MUC16, RALGAPB, TUT7, ATP2C2, AHNAK2, IMPDH2, UNC79, ZFHX2, ZNF711, SPATA31F1, ULBP1, ATP2A3, SPHKAP, SH3PXD2A, NHERF4, TTC39A, RHPN2, LRAT, CFHR4, FEM1A, VPS13D, FAM124A, CLK1, PLXNB2, LAMC3, GSTM3, KDM4C
Column: ncomms14756-s4.xlsx-Supplementary_Data_3-Unnamed_1
Caption: Supplementary Data 3Fractional abundance of whole exome single nucleotide variants identified in CLL022

Genes (53): HLA-B, SF3B1, KRT16, EPHA8, TP53, KTN1, ITIH1, ELMO1, LILRB4, CYP2A13, IARS1, COL4A4, PAQR3, PLXNA4, EVPL, RANBP10, MTR, GAGE12J, ZNF711, BRD9, GSAP, HLA-DRB5, KRTAP10-2, HSD17B2, FFAR4, SPRED3, RPTN, ASXL1, ZNF709, MBD3L4, ZNF814, SYNPO2, CSH2, MEX3D, IL17A, ABCA7, OTOP1, GNAQ, MUC8, BRWD1, ZZEF1, CACNA1C, CEL, OR2M3, PIEZO1, CDC27, KRTAP5-10, PRR23E, PCLO, COL22A1, UNC93B1, DCP1B, KRTAP15-1
Column: ncomms14756-s2.xlsx-Supplementary_Data_1-Unnamed_1
Caption: Supplementary Data 1Fractional abundance of whole exome single nucleotide variants identified in CLL004

Genes (48): GPRIN2, SYNGR1, KRTAP5-4, SYNCRIP, DRD5, RBM25, FAM186A, USP8, RBMXL2, FAM8A1, EEF2KMT, SF3B3, CENPH, GPAA1, CUL9, ARPP21, KRTAP9-2, ABHD17A, LIAT1, NPAP1, SRGAP1, NDUFV1, TP53, COL2A1, ADAMTS9, GPR39, TCF25, FBN2, ANO2, HSPA13, SLC15A1, FOLH1, DNAAF1, TEKT4, SYNE1, ARHGEF10, SGSM1, POLRMT, PLD2, PPP6R2, FPR3, CYP2A6, FSCB, HLA-DRB5, ZNF493, HYDIN, SFTPA1, PLEKHG2
Column: ncomms14756-s3.xlsx-Supplementary_Data_2-Unnamed_1
Caption: Supplementary Data 2Fractional abundance of whole exome single nucleotide variants identified in CLL054

Paper: PMC5357854
